Paper: PMC8012810
Source: Rummagene, which extracts columns of genes from supplementary tables. Genes are given as human symbols even where the study used another organism, and not in the table's order.

Column: fcimb-11-606986.nxml--Target_Gene
Caption: (IL-1β, IL-6, TNF-α, IL-17A, IL-23, and β-actin) for BV-2 microglial cells are shown in **Table 1**  The primer sequences for BV-2 microglial cellsTLR2TLR4CD14NF-κB p65STAT3GAPDHIL-1βIL-6TNF-αIL-17AIL-23β-actin
Genes (7): CD14, GAPDH, IL17A, IL6, STAT3, TLR2, TLR4
